Source: Rummagene, which extracts columns of genes from supplementary tables. Genes are given as human symbols even where the study used another organism, and not in the table's order.

Genes (10): CBL, CBLC, CD247, JAK1, JAK2, JAK3, LCK, PTPN6, SOCS1, SOCS6
Column: ijms-25-10963.nxml-Table_3-Key_Driver_Node

Paper: PMC11507131
